Source: Rummagene, which extracts columns of genes from supplementary tables. Genes are given as human symbols even where the study used another organism, and not in the table's order.

Genes (5): ABCA3, CSF2RA, MASP2, SFTPC, SMPD1
Column: 13023_2025_3617_MOESM8_ESM.docx-0-Mutant_gene

Genes (112): ABCA1, ABCA3, ABCG1, ADA, AIRE, ALMS1, ANKRD26, ARHGAP9, ASL, ASS1, ASXL1, BMP1, CALR, CCL2, CCL4, CCL7, CCL8, CD40LG, CDH13, CEACAM3, CEBPA, CHI3L1, CLEC12A, CRLF2, CSF1, CSF2, CSF2RA, CSF2RB, CSF3, CSF3R, CST3, CTSG, CTSH, CXCL8, CXCR1, CYP27A1, DDX41, DEFB1, DES, DMBT1, DOCK8, ELANE, ETFDH, FARSB, FLT3, GATA1, GATA2, GINS1, HLA-DRB1, HLA-DRB5, IFNGR2, IKBKG, IL10, IL12RB1, IL3, IL3RA, IL5, IL5RA, IL6, INTS12, IRF8, LUC7L2, MARS1, MBL2, MCM4, MRC1, MSH6, MT-CYB, MUC1, NAPSA, NKX2-1, NR1H3, OAS1, OTC, OXA1L, PPARG, PRODH, PRTN3, RUNX1, SAMD9, SAMD9L, SCGB1A1, SETBP1, SFTPA1, SFTPA2, SFTPB, SFTPC, SFTPD, SLC11A2, SLC1A7, SLC3A1, SLC3A2, SLC40A1, SLC7A11, SLC7A5, SLC7A6, SLC7A7, SLC7A8, SOAT1, SPI1, SRP72, STAG2, STAT1, TERT, TNF, TRA, U2AF1, USH2A, VDR, XK, YIPF2, ZNF274
Column: 13023_2025_3617_MOESM9_ESM.docx-0-Gene_Symbol

Genes (10): ABCA3, BMP1, CRLF2, CSF2RA, CSF2RB, FARSB, IL3RA, MARS1, SFTPB, SFTPC
Column: 13023_2025_3617_MOESM12_ESM.docx-0-Gene_Symbol

Paper: PMC11881271
